Paper: PMC5476855
Source: Rummagene, which extracts columns of genes from supplementary tables. Genes are given as human symbols even where the study used another organism, and not in the table's order.

Column: JCSM-8-405-s002.docx-0-Gene
Caption: expression of 10 representative mRNA targets chosen for discussion (see below) is indicated in **Table S2**  Supporting info item  Click here for additional data file
Genes (9): GREM1 HTR2A COL1A1 SQLE DLK1 FADS2 CCN1 CAMK2A BMPR1B

Column: JCSM-8-405.nxml--Molecules
Caption: subjected to IPA to identify the corresponding pathways and understand their biological relevance (Table **4**)  List of significant pathways identified from ingenuity pathway analysisFN1DLK1GREM1hsa‐miR‐3184‐3phsa‐miR‐ 532‐5pCAMK2ASQLERPS6KA6NYP1RRETPGRSLC1A7CYR61, NOVCOL1A1EIF4EBP1CAPN6SOD2hsa‐miR‐423‐5p, hsa‐miR‐199a‐3pBMPR1BFADS2BLNKHTR2ASFRP4
Genes (18): SQLE GREM1 EIF4EBP1 PGR SFRP4 CAMK2A DLK1 COL1A1 RET BLNK BMPR1B FN1 HTR2A FADS2 SOD2 SLC1A7 CAPN6 RPS6KA6
